Paper: PMC5316181
Gene lists read by software from the paper's tables and supplementary files (Rummagene). Names were converted to human gene symbols, whatever the organism studied; row order is not kept.

Column: 12940_2017_220_MOESM1_ESM.docx-0-Gene_symbol
Genes (75): ACAD10, ADAM29, ADGRD1, ADK, ALDH2, AP1G2, ARL11, ATG10, BHLHE22, BRAP, C11orf16, C5AR2, CALCR, CATSPERD, CCDC88A, CCN1, CFDP1, CMYA5, CNR2, COX15, CTTNBP2NL, DAB2IP, ELSPBP1, EPRS1, ERICH6, EYS, FUCA1, GCN1, GIT2, GLRB, GOLGA5, HECTD4, HEG1, IL4, IL6R, IQCN, ITSN2, KANSL1L, KCNC4, KCNK13, KIAA1549, KLF10, KPLCE, MGAT1, MOCS2, MUC16, MYO15A, OR8B4, PANX1, PCARE, PON3, PRKCE, PRRT4, PTX4, RLF, SAMD8, SAMD9L, SCAND1, SLCO6A1, SMCO4, SPATA13, SPON1, SPTBN5, ST3GAL1, SULT1A2, SYNE1, TBCC, TBX5, TESMIN, TTC27, UBAC1, VSTM2L, ZC3H7A, ZFP57, ZNF565
